Gene lists read by software from the paper's tables and supplementary files (Rummagene). Names were converted to human gene symbols, whatever the organism studied; row order is not kept.

Genes (6): LIPE PNPLA2 PPIA UCP1 FASN PLIN1
Column: main.nxml-Table_1-Gene

Paper: PMC12596619
